Source: Rummagene, which extracts columns of genes from supplementary tables. Genes are given as human symbols even where the study used another organism, and not in the table's order.

Genes (12): GNB1, ZFHX3, DPYSL3, SLC6A2, CNTNAP2, DCUN1D2, TFAP2B, SLC35E2B, POU4F2, CACNA2D3, RAPGEF6, SRSF10
Column: 1755-8794-2-53.nxml--Gene
Caption: differentially expressed transcripts from the TLDA study were selected for a second verification in 1**3**  QPCR results of genes selected for the second verifiaction roundATBF1CACNA2D3CNTNAP2DCUN1D2DPYSL3FUSIP1GNB1POU4F2RAPGEF6SLC35E2SLC6A2TFAP2B

Paper: PMC2743704
